Paper: PMC7086001
Source: Rummagene, which extracts columns of genes from supplementary tables. Genes are given as human symbols even where the study used another organism, and not in the table's order.

Column: ACN3-7-353-s002.docx-0-V1_low-coverage_regions_with_additional_probes_on_V2
Caption: were added to provide deeper sequencing of known low‐coverage areas from Version 1 (Table **S2**)  Table S2. Genomic regions with low coverage on Version 1 that had extra probes on Version 2  Click here for additional data file
Genes (7): ACTA1, B3GALNT2, FKRP, NEB, SELENON, SPAST, TTN

Column: ACN3-7-353-s003.docx-0-Positive_control_samples_for_Version_1_validation
Caption: heterozygous duplication. Validation of this method was performed on 12 positive control samples (Table **S3**)  Table S3. Genetic information on the patients samples used for validation on Version 1  Click here for additional data file
Genes (15): ACADVL, ANO5, ATL1, CAPN3, CLCN1, DMD, GJB1, LMNA, MFN2, NEB, REEP1, RYR1, SOD1, SPAST, TOR1A
